Paper: PMC12153089
Gene lists read by software from the paper's tables and supplementary files (Rummagene). Names were converted to human gene symbols, whatever the organism studied; row order is not kept.

Column: 12964_2025_2282_MOESM1_ESM.xlsx-Results-Unnamed_3
Genes (872): TUBB3, GYS1, LAMA5, PARVB, SH3BP4, CHMP2A, SEC23A, NCKAP1, YWHAH, CPNE8, ANTXR1, DSTN, MFAP4, RPL7, FBLN1, TNFRSF11B, RNH1, RPL6, MMP2, CTNNB1, EIF3F, LGALS1, C1S, ERBIN, CSNK1A1, PLXNB2, RPS6, ALDOA, YWHAZ, VANGL1, KRT31, NRP2, PPP1CB, JUP, NDFIP2, FLNB, PAMR1, TNFRSF19, NPR2, RHOF, EML2, RPS11, FAP, COPB1, C1R, HSPA6, LAP3, PEBP1, PSMC4, EFNB1, EIF4A1, GAPDH, VTA1, MELTF, PAICS, THSD4, LDHB, CTSF, TUBGCP2, PKM, EXT2, VCP, KRT2, STX7, COL3A1, TMED10, EPHB3, GDI1, TSG101, PFKP, RAB34, TPP2, CCT2, POSTN, H4C1, OXTR, SERINC1, PAFAH1B1, TGFB1, USO1, ATP5F1A, WASF2, QSOX1, PXDN, LRRC8A, FTL, SRM, PDCD6, PLP2, PSMA6, BCL2L11, EIF4A2, HNRNPU, SLC39A6, GBE1, FLII, F2R, RPSA, NID1, PSMB3, NEDD4L, DSG1, RAB5B, AIDA, CD109, VCL, DBN1, SLC44A1, ITGA2, MGRN1, SEC22B, RHOC, CAP2, ATIC, RAB1A, KRT75, IQGAP1, GNAI3, FLNA, LOXL2, ADD1, ATP2B4, IGFBP5, CPNE3, KRIT1, STAM2, PSMC1, YWHAB, THY1, THBS1, UGP2, CDC42, RAB2A, IPO7, BASP1, MAMDC2, ADAM10, CSNK1G3, NOTCH3, PACSIN3, PODN, RAB14, GFM2, RALB, EPS8, BTN2A1, PKN1, ITM2C, PYGB, PGK1, DCN, ENDOD1, RARS1, TWF1, NECTIN2, IGFBP3, RSU1, TOM1, CCT4, VSTM4, STIP1, A2M, EXT1, PSMD6, PRSS23, PEF1, ATP1A1, CD248, RTN4, ADCY9, LAMP1, YWHAE, ZC3HAV1, VPS4A, TSPAN14, NUCLEOLIN, SEMA3A, RTCB, CLPX, CLSTN1, NT5E, NQO1, NRP1, PRRT1, STOM, SQSTM1, TNXB, HLA-B, ENPP1, RPL10, SLC2A1, PTTG1IP, DPYSL2, VPS11, MYADM, GYPC, F3, ACSL4, ALDH16A1, ALDH1L1, NOTCH1, MYO1E, ADAM17, CD55, LARS1, PSMD5, AHNAK, ITGA6, PSMA3, RRAS, DCBLD2, CD151, EHD1, VPS16, ZDHHC5, SHMT2, ITGA1, PACSIN2, CD44, PCDH7, HSP90B1, ABI1, GDF15, GAA, PTK7, CCT3, NID2, AP2M1, PTPRK, MXRA5, PPP1CC, ANGPTL4, TUBB6, TOLLIP, CAVIN1, CALR, SERINC3, CNP, CC2D1A, PAPPA, MDH1, IGSF8, EPHA2, CAD, NPEPPS, KRT1, PSMA5, YWHAG, SLC35F6, PHGDH, DNASE1L1, GANAB, TFG, EIF3A, RFTN1, NOTCH2, RPL32, PTPRF, BDKRB2, STXBP2, STAT3, AEBP1, PPIA, P4HB, KRT33B, VARS1, KARS1, KRT16, ACE, MRGPRF, RPL27A, DDB1, CLU, BROX, PARVA, SULF1, THBS2, ANXA5, GNA11, NEK9, ARFIP1, MMP19, MPZL1, AHCY, AFG2A, XPNPEP1, STXBP3, ACTN1, PTPRA, CD82, DARS1, FBLN5, P3H1, RPL26, EPRS1, SERPING1, RND3, FLOT1, RPS20, SRGAP2, WARS1, SLC20A2, VPS37A, PAM, VPS52, GOLGA7, WNT2, VPS4B, BSG, GPRC5B, FAM234A, CHMP4B, PGM3, CADM4, BMP1, GJA1, PLCD1, MYO1C, GPR176, DYNC1H1, AGRN, RPL7A, ZYX, SND1, UGDH, SEMA3B, ATP1B3, SLC38A2, ARPC4, SERPINF1, ZNF782, MXRA8, GFPT1, ICAM1, EHD3, GNA13, RRAS2, ARCN1, TFRC, MYOF, ADAMTS1, FAM120A, SRPX, ALB, HNRNPA1, CRIM1, EVA1B, FARP1, UNC45A, CUL5, PLS3, PLEC, RPS16, CDH2, SRC, ANXA11, WNT5A, PSMC5, PLD3, COL12A1, SFRP1, RPL10A, SYPL2, YIPF6, IGFBP7, AXL, TMEM119, KIRREL1, TKT, DPP3, SLK, TGFBI, CAPN5, VPS37B, SOS2, MAPK1, CCT8, RPL3, PSMD3, COPG1, ANXA7, TUBB, ATP6V1B2, ANXA6, ANKRD13A, CCDC50, ATL3, RAB39A, RPL4, SLC16A3, CDH13, CCT7, SNAP23, LRP10, YBX1, SERPINH1, CORO1C, RAB8B, VPS35, MME, ALDH1A1, FARSA, RPL13, TPP1, DYNC1I2, TPBG, CPXM1, PRKDC, VWA1, SLC1A1, KRT5, ATP2B1, RPS3, VASP, WDR1, HNRNPUL1, NPTN, CLTC, ARRDC1, PURA, EFR3A, CDC42BPB, PC, LDHA, EPB41L2, CAPZA1, CCT5, TMEM106B, RNPEP, RAP2B, ITGA5, LTBP2, HSPA4, PFKL, RPL23, ACTB, COL5A1, CACNA2D1, ITGA7, GPRC5C, CLEC11A, TUFM, ANO6, SH3GL1, MED12, DAG1, PSMB5, MAN1A1, MFGE8, EPHB4, FLNC, EIF3D, PLAT, RPL27, PLOD1, SLC44A2, EDIL3, WASHC4, MAPRE1, HNRNPR, TPI1, MAPRE2, GNAI2, ANGPT1, SLC7A5, SPEN, SNX33, SNTB1, CSRP1, ADAM9, SPICE1, ITGA4, ETFA, RPS2, ALCAM, HSPD1, TAOK1, STAT1, CAND1, LMBRD1, PTPRS, NIBAN1, CSPG4, MVB12B, EFEMP2, SLC16A1, MSN, SRPX2, RPL21, MCAM, ABCF1, PFKM, PLCD3, PSMB4, EEF1G, TXNRD1, APOE, LAMA4, GNB1, EHD4, JAG1, PSMD11, NDRG1, GPI, PDCD1LG2, HSPA2, HNRNPC, PSMC6, FBLN2, FH, EZR, TGM2, AP2A2, YWHAQ, PSMD1, F13A1, GPRC5A, MMP1, ADAMTS2, MAPK1IP1L, PSMB1, PSMD12, SNTB2, ARHGAP1, RPS9, TSPAN9, ENO1, WNT5B, EIF3B, VAT1, ITGA11, MMP14, MYH10, CCDC80, THBS3, GJC1, GNAQ, ACTG1, MARCKS, COL1A2, ACTR1A, HERC4, CAPN2, GREM1, HNRNPA3, GNAI1, ITGAV, LRRC32, CDH11, COL6A3, NAMPT, PLTP, CD81, EMILIN2, EEF2, CCAR2, C3, ITGB5, PSD3, BAIAP2L1, ATP5F1B, HLA-C, OLFML3, EHBP1, ITGA3, HUWE1, SNX17, FN1, VPS37C, CLDN11, GRHPR, MYO1B, DLG1, EPHB2, RHOG, RPS8, GIPC1, ADRA2A, ACLY, SYNCRIP, CTNND1, ACTR2, ARHGEF2, DPP4, ARHGDIA, HSP90AB1, MYLK, HNRNPD, MICAL1, KIF5B, CPS1, FASN, ACO1, MYO6, TLN1, TMEM179B, PCOLCE, RPL18, TFPI2, HNRNPUL2, HLA-A, MYO1D, RPS13, CTNNA1, SRP68, WASHC5, PSMD4, GLIPR2, ECE1, EXOC6B, CD9, STAM, PDGFRA, PTX3, COPA, ITGB1, AGTRAP, RAC1, RPL17, SERPINB12, SEMA3C, PSMA1, ATP6V1A, COL1A1, HLA-F, CLIC4, SEC24C, SCAMP3, CALD1, COPB2, KRT14, CD99, XRCC5, LYN, LOX, DDX17, GDI2, F10, HSP90AA1, CPM, CLIC1, XPO1, USP5, HTRA1, SDCBP, MGP, RPS24, CMTM6, CCM2, FSIP2, STRAP, CSE1L, KRT9, CHRM2, NEDD4, FMNL2, SCARB2, LRRC17, SEC31A, CYFIP2, ARPC1B, DHX9, CFL1, BMPR2, P4HA1, IFNGR1, TINAGL1, PSEN1, CPNE2, LRP1, TNFAIP3, EXOC4, SNX9, MTHFD1, FLOT2, RPL19, TIMP3, TNFAIP6, CYB5R3, PDIA3, RAB21, SLC3A2, RAB7A, DIP2C, PVR, AP2A1, CYFIP1, MYH14, EXOC3L4, SLC16A4, HSPB1, CTDSP1, SERPINE2, TNFSF4, ARF6, DNM2, TTYH3, GSN, MITD1, LAMC1, KRT78, RPL37A, CEMIP, ENG, TSPAN3, ANKFY1, HSPA9, ELMO2, RASA3, FERMT2, STX12, FSCN1, TUBA1B, AARS1, CHMP6, STX4, TIMP2, PSMC2, VCAN, SLC25A3, JAK1, IST1, LAMB1, CHI3L1, CUL3, C6, RPL8, SULF2, ILF2, ITCH, ESYT1, AKAP12, LPAR1, PSMA7, MATN2, COL6A1, ITGB3, ADAMTS5, TCP1, NANS, PLOD2, ISLR, PPP1CA, SNX18, LPP, IARS1, CAPZA2, UBR4, ANPEP, NUMB, NPM1, CD63, RACK1, ACTN4, PYGL, RPS5, PROM1, LASP1, P4HA2, PICALM, DDR2, VASN, LMNA, RPL5, ADGRG6, RPL35, RDX, SPARC, VPS36, DIP2B, DDX3X, VPS26A, PRKCA, ATP1B1, SLC1A4, RAB35, KRT10, HDLBP, HADHA, RECK, UBA1, SLC16A7, EMILIN1, CD59, MMP3, EHD2, TAGLN, PRDX6, SLC1A5, CPZ, RAB8A, RAB23, PDGFRB, PDIA6, APPL2, STRA6, PGD, CAP1, BMPR1A, CTNNA2, RBBP4, PLSCR3, RUVBL1, NIBAN2, MVB12A, NARS1, DNAJA1, TUBA4A, ANGPTL2, COL6A2, TNFAIP2, ENAH, RPL11, CKAP4, MYH9, CEMIP2, CAPN1, MRC2, PSMD2, GNB2, GNAS, TSPAN5, MASP1, RAN, ACTR3, SLC39A14, CASK, HSPA8, NSF, ANXA4, EGFR, FTH1, PFN1, NTN4, RPS18, RAB10, PTGFRN, ARPC2, RAB5C, HSPA5, RPS3A, CCT6A, LGALS3BP, PRKAR1A, LGALS3, ALDH9A1, GSTP1, PIP4K2A, VIM, SERPINE1, ANXA1, EIF3L, HGS, TNC, RAB13, G6PD, LAMB2, PAPSS2, MVP, RALA, C1QTNF3, KPNB1, IPO5, XRCC6, CYBRD1, TMBIM1, PLEK, DERA, MARCKSL1, FXR1, ILK, EIF4G2
